Gene lists read by software from the paper's tables and supplementary files (Rummagene). Names were converted to human gene symbols, whatever the organism studied; row order is not kept.

Genes (99): ACTA2, ACTN1, ADIRF, AEBP1, ANTXR1, ASPN, BGN, C11orf96, C12orf75, CALD1, CAV1, CAVIN1, CAVIN3, CCDC3, CCN2, CD151, CD9, CNN1, COL14A1, COL18A1, COL1A2, COL4A2, COL6A2, COL8A1, COXFA4, COXFA4L2, CRIM1, CRIP1, CRIP2, CRYAB, CSRP1, CYB5R3, DKK3, DSTN, ECRG4, EDIL3, EFEMP1, FHL1, FILIP1L, FLNA, FMOD, FN1, FRZB, FXYD1, GAS6, HCFC1R1, HSPB1, ID4, IGFBP2, IGFBP7, ITGA8, ITGB1, LGALS1, LMOD1, LPP, LTBP1, LTBP2, MAP1B, MCAM, MFAP4, MFGE8, MGP, MGST3, MYH10, MYH11, MYL6, MYL9, MYLK, NEXN, OGN, PALLD, PDLIM3, PDLIM7, PLN, PLS3, PPDPF, PPP1R14A, PRELP, PRSS23, RAMP1, RGS5, S100A4, S100A6, SELENOM, SELENOW, SGCA, SOD3, SORBS2, SPARC, SPARCL1, TAGLN, TIMP1, TINAGL1, TNFRSF11B, TPM1, TPM2, TPM4, VCAN, VIM
Column: Table4.xlsx-SMC-SMC

Genes (98): A2M, ACTA2, ACTB, ADAMTS1, ADIRF, AGT, APOE, ARID5B, ATF3, BCAM, C11orf96, CALD1, CALM2, CAV1, CAV2, CCDC3, CCL2, CCN1, CEBPD, CNN1, CNN3, COX4I2, COXFA4, COXFA4L2, CPE, CRIP1, CRYAB, CSRP1, CSRP2, CYCS, DSTN, ECRG4, EFHD1, EGR1, FABP4, FILIP1L, FOS, GADD45B, GEM, GJA4, GUCY1A1, HES1, HES4, HSPA1A, HSPA1B, HSPB1, ID3, ID4, IGFBP5, IGFBP7, ISYNA1, JUN, JUNB, LBH, LHFPL6, LMOD1, MAP1B, MCAM, MGST3, MT1A, MT1E, MT1M, MT1X, MT2A, MTHFD2, MYH11, MYL6, MYL9, MYLK, NET1, NOTCH3, NR2F2, NR4A1, NRGN, NUDT4, PDK4, PLN, PPP1R12A, PPP1R14A, PTP4A3, RASL11A, RCAN2, RERGL, RGS16, RGS5, RHOB, SNCG, SOD3, SORBS2, SPARCL1, STEAP4, SYNPO2, TAGLN, TINAGL1, TPM1, TPM2, TSC22D1, ZFP36
Column: Table4.xlsx-Pericyte-Pericyte

Genes (100): ABI3BP, ADD3, ADH1B, ALDH2, APOD, C1R, C1S, C3, C7, CCDC80, CCL2, CCN1, CCN2, CCN5, CEBPD, CFD, CFH, CHRDL1, CLU, COL1A2, COL6A2, CRISPLD2, CST3, CTSF, CTSK, CXCL12, CXCL14, CYBRD1, CYGB, DCN, DNAJB1, DPT, EFEMP1, EGR1, EMP1, EPHX1, FBLN1, FBLN2, FBLN5, FMO2, FOS, FOSB, GADD45B, GPC3, GPX3, GSN, HSPB6, IFITM2, IFITM3, IGFBP4, IGFBP6, ITM2A, ITM2B, JUN, LAPTM4A, LTBP4, LUM, MFAP4, MFAP5, MGP, MGST1, MMP2, MT1A, MT1M, MT1X, MT2A, MYC, MYOC, NNMT, NR4A1, NTRK2, NUPR1, OLFML3, PCOLCE, PCOLCE2, PI16, PLA2G2A, PLAC9, PLPP3, PLTP, PMP22, PODN, PRELP, PTGDS, PTN, QSOX1, RARRES1, RARRES2, RNASE4, S100A13, SCARA5, SERPINF1, SERPING1, SFRP2, SFRP4, SPTBN1, SRPX, SSPN, TIMP1, TIMP3
Column: Table4.xlsx-Fibroblast-Fibroblast

Genes (100): AIF1, ALOX5AP, ARPC3, ARRB2, ATP6V0B, C1QA, C1QB, C1QC, C1orf162, C3AR1, C5AR1, CAPG, CD14, CD163, CD68, CD74, CEBPD, CLEC7A, CPVL, CSF1R, CST3, CTSB, CTSC, CTSD, CTSH, CTSS, CTSZ, CXCL16, CYBA, CYBB, CYRIB, DAB2, F13A1, FCER1G, FCGBP, FCGR1A, FCGR2A, FCGR3A, FCGRT, FOLR2, FTH1, FTL, GNAI2, GPR34, GRN, HCST, HERPUD1, HLA-DMA, HLA-DMB, HLA-DPA1, HLA-DPB1, HLA-DQA1, HLA-DQA2, HLA-DQB1, HLA-DRA, HLA-DRB1, HLA-DRB5, HMOX1, IGSF6, ITGB2, ITM2B, LAPTM5, LGMN, LST1, LYZ, MAFB, MARCKS, MNDA, MRC1, MS4A4A, MS4A6A, MS4A7, MSR1, NPC2, PLTP, PPT1, PSAP, PYCARD, RGS10, RGS2, RNASE1, RNASE6, RNASET2, SAT1, SELENOP, SGK1, SLC40A1, SLCO2B1, SPI1, STAB1, TGFBI, TMEM176B, TMSB4X, TUBA1B, TYMP, TYROBP, VAMP8, VMO1, VSIG4, YWHAH
Column: Table4.xlsx-Monocytes_DC-Monocytes_DC

Genes (98): BANK1, BTG1, CCR7, CD24, CD37, CD48, CD52, CD69, CD74, CD79A, CD79B, CD83, CORO1A, CXCR4, CYBA, EEF1B2, EZR, FAU, HERPUD1, HLA-B, HLA-DPA1, HLA-DPB1, HLA-DQA1, HLA-DQA2, HLA-DQB1, HLA-DRA, HLA-DRB5, JUND, LAPTM5, LIMD2, LTB, MARCKS, MS4A1, MT-CO1, MT-CO3, RACK1, RALGPS2, REL, RPL10A, RPL11, RPL13, RPL13A, RPL14, RPL18, RPL18A, RPL19, RPL21, RPL23, RPL23A, RPL27A, RPL28, RPL3, RPL30, RPL31, RPL32, RPL34, RPL35A, RPL36A, RPL37, RPL38, RPL39, RPL41, RPL7, RPL8, RPL9, RPLP1, RPLP2, RPS10, RPS11, RPS12, RPS14, RPS15, RPS15A, RPS16, RPS17, RPS18, RPS19, RPS2, RPS20, RPS21, RPS23, RPS25, RPS27, RPS27A, RPS28, RPS29, RPS3, RPS5, RPS6, RPS7, RPS8, RPSA, SMAP2, SPIB, STK4, TNFRSF13C, TXNIP, VPREB3
Column: Table4.xlsx-B_cell-B_cell

Genes (96): ACOT7, ACSL4, ADCYAP1, AKAP13, ALOX5, ALOX5AP, ANKRD28, ANXA1, AREG, ARHGAP18, ASAH1, BATF, BHLHE40, BIRC3, BTK, CALB2, CAPG, CAVIN2, CD37, CD44, CD69, CD82, CKLF, CLIC1, CPA3, CPM, DDIT4, FAU, FCER1A, FCER1G, FOSB, FTH1, FXYD5, GADD45B, GALC, GATA2, GCSAML, GLUL, GPR65, H3-3B, HDC, HPGD, HPGDS, HSPA5, IL33R, ITM2C, KIT, LAPTM4A, LAPTM5, LEO1, LMNA, LMO4, LTC4S, MAOB, MLPH, MS4A2, NFKBIA, NFKBID, NFKBIZ, PLIN2, PPP1R15A, PRDX6, PTGS1, PTMA, RAB27B, RAC2, REL, RGS1, RGS13, RGS2, RHEX, RHOH, RPL11, RPL14, RPL23, RPL30, RPL34, RPL36AL, SAMSN1, SELENOK, SERPINB1, SLC18A2, SLC2A3, SOCS1, SQSTM1, SRGN, STMN1, SYAP1, TMEM176B, TNIK, TPSAB1, TPSB2, TPSD1, UBB, VWA5A, ZNF331
Column: Table4.xlsx-Mast_cell-Mast_cell

Genes (96): ADGRE5, ALOX5AP, APOBEC3G, AREG, ARHGDIB, ARPC5L, B2M, BIN2, BTG1, CCL4, CCL4L2, CCL5, CD160, CD247, CD48, CD53, CD69, CD7, CLEC2B, CLIC3, CMC1, CORO1A, CST7, CTSW, CXCR4, CYTIP, DDIT4, DUSP2, EVL, FAM177A1, GNLY, GZMA, GZMB, GZMH, GZMK, GZMM, HCST, HLA-A, HLA-B, HLA-C, HOPX, HSP90AA1, ID2, IER2, IFITM1, IFITM2, IFNG, IL2RB, IL2RG, IL32, IRF1, ITGB2, ITM2C, JUND, KLRB1, KLRC1, KLRD1, KLRF1, KRT81, KRT86, LCP1, LIMD2, LSP1, MATK, MT-CO1, NKG7, NR4A2, PFN1, PIK3R1, PLAAT4, PNRC1, PRF1, PTPRC, PTPRCAP, RAC2, RGCC, RPS3, SAMD3, SKAP1, SLA, SOCS1, SRGN, STK17A, STK17B, STK4, TAGAP, TGFB1, TSC22D3, TUBA4A, TXNIP, TYROBP, VPS37B, XCL1, XCL2, ZFP36L2, ZNF331
Column: Table4.xlsx-Activated_NK-Activated_NK

Genes (97): ABHD5, ACSL1, ADGRE5, AIF1, ALOX5AP, ANP32A, AQP9, ARPC5, ATP5F1E, ATP6V0B, BASP1, BCL2A1, BRI3, C5AR1, CD55, CMTM2, COTL1, CSF3R, CTSS, CXCL8, CXCR2, EFHD2, EVI2B, FCGR3B, FPR1, FTH1, FYB1, G0S2, GCA, GLUL, GMFG, H3-3A, H3-3B, ICAM3, IFITM2, IGF2R, IL1R2, IRF1, IRS2, IVNS1ABP, JAML, LAMTOR4, LCP1, LITAF, LRRFIP1, LRRK2, LSP1, LST1, LYN, MBOAT7, MNDA, MX2, MXD1, MYO1F, NABP1, NAMPT, NCF1, NCF2, NOP10, PLCG2, PLEK, PTGS2, PTPRC, PTPRE, RAB11FIP1, RESF1, RGS2, RIPOR2, RNF149, S100A11, S100A12, S100A8, S100A9, S100P, SAMSN1, SAT1, SEC14L1, SELL, SLA, SLC11A1, SLC25A37, SMAP2, SMCHD1, SOD2, SORL1, SPI1, SRGN, SYAP1, TALDO1, TMEM154, TNFRSF1B, TREM1, TYROBP, USP15, VASP, VSIR, YPEL3
Column: Table4.xlsx-NAMPT_Neutrophils-NAMPT_Neutrophils

Genes (98): AIF1, ATP1B3, BCL2A1, BIRC3, C1QA, C1QB, C1QC, C5AR1, CCL20, CCL3, CCL3L1, CCL4, CCL4L2, CD68, CD74, CD83, CDKN1A, CEBPB, CFLAR, COXFA4L3, CTSB, CXCL1, CXCL2, CXCL3, CXCL8, DUSP2, EBI3, EIF4E, FCER1G, FCGR2A, FGL2, FTH1, FTL, G0S2, GPR183, HLA-DMA, HLA-DPA1, HLA-DPB1, HLA-DQA1, HLA-DQB1, HLA-DRA, HLA-DRB1, HLA-DRB5, HSP90AA1, HSPA1A, HSPH1, ICAM1, ID2, IER3, IL1A, IL1B, INSIG1, KDM6B, KLF6, LAPTM5, LCP2, LITAF, MAP3K8, MGAT1, MMP19, MMP9, MS4A6A, MS4A7, NAMPT, NFKB1, NFKBIA, NFKBIZ, NINJ1, NLRP3, NR4A2, NR4A3, PELI1, PFKFB3, PHLDA1, PLAUR, PLEK, PLIN2, PMAIP1, PNRC1, PPP1R15A, PTGS2, RBKS, REL, RGS1, RNASE1, SAT1, SELENOP, SERPINB9, SGK1, SOD2, SRGN, THAP2, TNF, TNFAIP3, TRAF1, TYROBP, ZFAND5, ZFP36
Column: Table4.xlsx-Inflammatory_Mac-Inflammatory_Mac

Genes (99): AIF1, ATF3, C1QA, C1QB, C1QC, C3AR1, C5AR1, CCL3, CCL3L1, CCL4, CCL4L2, CD14, CD163, CD68, CD74, CD83, CEBPD, CH25H, CLEC7A, CPVL, CSF1R, CTSB, CTSS, CTSZ, CXCL16, CXCL8, CYBA, CYBB, DNAJB1, DUSP1, F13A1, FCER1G, FCGBP, FCGR1A, FCGR2A, FCGR3A, FCGRT, FOLR2, FOS, FTL, GADD45B, GPR34, GRN, HERPUD1, HLA-DMA, HLA-DMB, HLA-DPA1, HLA-DPB1, HLA-DQA1, HLA-DQA2, HLA-DQB1, HLA-DRA, HLA-DRB1, HLA-DRB5, HMOX1, HSP90AA1, HSPA1A, HSPA1B, HSPA6, HSPA8, HSPH1, IER3, IER5, IGSF6, ITGB2, JUN, KLF4, KLF6, LAPTM5, LYZ, MAFB, MARCKS, MNDA, MRC1, MS4A4A, MS4A6A, MS4A7, MSR1, NPC2, NR4A2, OTUD1, PLEK, PPP1R15A, RGS1, RGS10, RGS2, RHOB, RNASE1, RNASET2, SAT1, SELENOP, SGK1, SPI1, TNFAIP3, TYROBP, VAMP8, VSIG4, ZFAND2A, ZFP36L1
Column: Table4.xlsx-Phagocytosis_Mac-Phagocytosis_Mac

Genes (99): ADAP2, AIF1, ALOX5AP, ATF3, BLVRB, C1QA, C1QB, C1QC, CCL18, CD14, CD163, CD68, CD74, CD83, CSF1R, CST3, CTSB, CTSC, CTSD, CTSL, CTSS, CTSZ, CYBA, CYBB, DAB2, DNAJB1, EGR1, EMB, F13A1, FCER1G, FCGR2A, FCGR2B, FCGR3A, FCGRT, FOLR2, FOS, FOSB, FTL, GLUL, GPR34, GRN, GYPC, HLA-DMA, HLA-DRA, HMOX1, HSP90AA1, HSPA1A, HSPA1B, HSPH1, IER3, KCTD12, KLF6, LAPTM5, LGMN, LILRB5, LY96, LYVE1, MAF, MAFB, MAN1A1, MARCKS, MARCO, MCL1, MPEG1, MRC1, MS4A4A, MS4A6A, MS4A7, MSR1, MT-ND1, MT-ND2, NINJ1, NPC2, NR4A2, PDK4, PLTP, PSAP, RBPJ, RNASE1, RNASET2, S100A9, SAT1, SELENOP, SGK1, SIGLEC1, SLC40A1, SLCO2B1, SPI1, STAB1, TFRC, TGFBI, TMEM176B, TMSB10, TMSB4X, TNFAIP2, TYROBP, VAMP8, VSIG4, ZFP36L1
Column: Table4.xlsx-Tissue_resident_Mac-Tissue_resident_Mac

Genes (98): AIF1, ANXA1, ANXA5, AP2S1, APOC1, APOE, ARPC2, ARPC3, ARPC5, ATP6V0B, ATP6V1F, BASP1, BLVRB, BRI3, C5AR1, CAPG, CCL2, CCL7, CD14, CD36, CD52, CD63, CD68, CDV3, CEBPB, CLIC1, COXFA4L3, CSTB, CTSB, CTSD, CTSL, CTSS, CTSZ, CYBA, EFHD2, EMP3, ENO1, EREG, FABP4, FABP5, FBP1, FCER1G, FCGR3A, FCN1, FTH1, FTL, GAPDH, GLUL, GNG5, GPNMB, GSTO1, HMOX1, IFI30, IL1RN, LDHA, LGALS1, LGALS3, LSP1, LYZ, MACROH2A1, MARCO, MSR1, MT1G, MT1X, MT2A, NPC2, OAZ1, PDXK, PGK1, PHLDA1, PKM, PLAUR, PLIN2, PPP1R14B, PSAP, RGCC, RNASE1, RNASET2, S100A10, S100A11, SERF2, SGK1, SH3BGRL3, SLC11A1, SPP1, SRGN, TIMP1, TPI1, TPM3, TREM1, TUBA1C, TYMP, TYROBP, VAMP8, VCAN, VIM, YBX1, ZNF331
Column: Table4.xlsx-Foamy_Mac1-Foamy_Mac1

Genes (99): ACP5, AIF1, APOC1, APOE, ARPC3, ARPC5, ASAH1, ATP6V0B, ATP6V1F, BLVRB, BRI3, C1QA, C1QB, C1QC, C5AR1, CAPG, CCL3, CD14, CD163, CD36, CD63, CD68, CD74, CD81, CPVL, CSTB, CTSB, CTSC, CTSD, CTSH, CTSL, CTSS, CTSZ, CYBA, DAB2, DBI, FABP5, FCER1G, FCGR1A, FCGR2A, FCGR3A, FCGRT, FOLR2, FTH1, FTL, GLUL, GPNMB, GRN, HLA-DMA, HLA-DMB, HLA-DPA1, HLA-DPB1, HLA-DQA1, HLA-DQB1, HLA-DRA, HLA-DRB1, HLA-DRB5, HMOX1, IGSF6, IL1RN, ITGB2, LAPTM5, LGALS3, LGMN, LILRB4, LIPA, LYZ, MACROH2A1, MAFB, MARCKS, MS4A4A, MS4A6A, MS4A7, MSR1, NPC2, OAZ1, PLD3, PLEK, PLIN2, PLTP, PSAP, PYCARD, RNASE1, RNASET2, RNF130, S100A11, SAT1, SELENOP, SGK1, SH3BGRL3, SPI1, SPP1, TMEM176B, TREM2, TYMP, TYROBP, VAMP8, VSIG4, YBX1
Column: Table4.xlsx-Foamy_Mac2-Foamy_Mac2

Genes (58): ANKRD28, ATP5MG, BIRC3, BTG2, CD27, CD79A, CRELD2, CYBA, DERL3, DNAJB9, ERLEC1, FCRL5, FKBP11, FKBP2, HERPUD1, HLA-C, HSP90B1, ICAM3, IGL, ISG20, ITM2C, JCHAIN, JSRP1, JUN, LMAN1, MANF, MYDGF, MZB1, NUCB2, PDIA4, PDIA6, PIM2, PLPP5, PRDM1, PRDX4, RACK1, RRBP1, SDC1, SDF2L1, SEC11C, SEC61B, SELENOK, SELENOS, SPAG4, SPCS1, SPCS2, SPCS3, SSR3, SSR4, TENT5C, TMED9, TMEM59, TNFRSF17, TOR3A, TPD52, TXNDC11, UBE2J1, XBP1
Column: Table4.xlsx-Plasma_cell-Plasma_cell

Genes (99): ALOX5AP, ANKRD11, AREG, ATG101, BCL11A, BTG2, C12orf75, CCDC186, CCDC50, CCDC88A, CD2AP, CD37, CD74, CLEC4C, CLIC3, CLN8, CXCR3, CXCR4, CYB561A3, CYBA, CYBB, DDX5, DERL3, DUSP5, EEF1B2, EGLN3, ERP29, EZR, GPR183, GZMB, HERPUD1, HINT1, HMGN1, HSP90B1, IGFBP6, IL3RA, IRF4, IRF7, IRF8, ITM2C, JCHAIN, LAMP5, LILRA4, LILRB4, MAP1A, MZB1, NACA, NCF1, NOPCHAP1, PLAC8, PLD4, PPM1K, PPP1R14B, PTCRA, PTGDS, PTPRE, RAB11FIP1, RGS2, RNASE6, RNASET2, RPL13A, RPL21, RPL23, RPL37, RPL41, RPL6, RPLP0, RPS11, RPS12, RPS13, RPS2, RPS20, RPS28, RPS29, RPS3A, RPS8, SCT, SEC61B, SELENOS, SELL, SERP1, SET, SLC15A4, SMPD3, SOX4, SPCS1, SPIB, STMN1, TAMALIN, TCF4, TCL1A, TRAF4, TSPAN13, TXN, UCP2, UGCG, VAMP8, YPEL5, ZNF706
Column: Table4.xlsx-pDC-pDC

Genes (99): AIF1, AP1S2, AREG, ARPC1B, ARPC3, ATP1B3, BASP1, BCL2A1, C1orf162, CD14, CD1C, CD74, CD83, CD86, CDKN1A, CEBPD, CHMP1B, CKLF, CLEC10A, COTL1, COXFA4L3, CPVL, CST3, CTSH, CTSS, CXCL16, CXCL2, CXCL8, CYBA, DUSP2, FCER1A, FCER1G, FCGR2A, FCGR2B, FGL2, FTH1, G0S2, GPR183, GRN, H3-3A, HERPUD1, HLA-DMA, HLA-DMB, HLA-DPA1, HLA-DPB1, HLA-DQA1, HLA-DQA2, HLA-DQB1, HLA-DRA, HLA-DRB1, HLA-DRB5, IER3, IGSF6, IL1B, IL1R2, INSIG1, ITGB2, JAML, LAPTM5, LGALS2, LITAF, LSP1, LST1, LYZ, MAP3K8, MNDA, MS4A6A, NAMPT, NFKB1, NFKBIA, NLRP3, NR4A2, NR4A3, PABPC1, PHACTR1, PLAUR, PLEK, PLSCR1, PTPRE, PYCARD, REL, RGS1, RGS10, RGS2, RNASE6, RNASET2, SAT1, SELENOK, SERPINA1, SERPINB1, SERPINB9, SGK1, SPI1, SRGN, TMSB10, TNF, TYMP, TYROBP, VAMP8
Column: Table4.xlsx-cDC-cDC

Genes (100): ABCA8, AHR, ALDH1A1, ANGPTL4, ANXA2, ARHGAP15, CADM1, CADM2, CADM3, CALM2, CAPS, CD59, CD9, CDH19, CHL1, CLIC4, CLU, CMTM5, CNN3, CNP, COMT, CRYAB, CTNNA1, CTNNAL1, DNAJB1, EGR1, ERBB3, FOS, FOSB, FSTL3, FXYD1, GATM, GFRA3, GPM6B, GPX3, H3-3B, HES1, HEXIM1, HSPA1A, HSPA1B, ITGB4, ITGB8, JUN, KLF6, L1CAM, LGALS1, LGI4, LPL, MAL, MDK, MIA, MPZ, MT1E, MT1M, MT2A, MT3, NDRG2, NR4A1, NRN1, NRXN1, PCDH9, PDK4, PDLIM4, PEBP1, PGRMC1, PHLDA3, PLLP, PLP1, PMP2, PMP22, PON2, PPDPF, PRIMA1, PRNP, RARRES2, RGCC, RHOB, S100A10, S100B, SAMHD1, SBSPON, SCCPDH, SCN7A, SELENOP, SEMA3B, SLC22A17, SNCA, SOX2, SPARC, ST6GALNAC2, STMN1, TMEM176A, TMEM176B, TSC22D4, TSPAN8, TTYH1, TUBA1A, TUBB2B, VWA1, WSB1
Column: Table4.xlsx-Neuron-Neuron

Genes (1011): A2M, ABCA1, ABCG1, ABHD5, ABL2, ACP5, ACSL1, ACSL3, ACTA2, ACTB, ACTG1, ADA, ADA2, ADAM9, ADAP2, ADGRE2, ADGRE5, ADM, AFF4, AHNAK, AHR, AK6, AKAP13, AKAP9, AKR1B1, ALDH1A1, ALDH2, ALDOA, ALG13, ALOX5AP, AMD1, AMPD3, ANKRD10, ANKRD12, ANKRD28, ANKRD37, ANXA1, ANXA2, AOAH, AP1B1, APOBEC3A, APOC1, APOE, AQP9, ARC, AREG, ARFGAP3, ARHGAP18, ARID5A, ARID5B, ARL4A, ARL4C, ARL5B, ARL8B, ARMCX3, ARPC4, ARRDC3, ASAH1, ASPH, ATF3, ATF5, ATM, ATOX1, ATP1B1, ATP1B3, ATP2B1, ATP5F1A, ATP5F1B, ATP5F1C, ATP5F1D, ATP5F1E, ATP5IF1, ATP5MC1, ATP5MC2, ATP5MC3, ATP5ME, ATP5MF, ATP5MG, ATP5MJ, ATP5MK, ATP5PB, ATP5PD, ATP5PF, ATP5PO, ATP6V0C, ATP6V1B2, AXL, B3GNT5, B4GALT1, BAG3, BASP1, BAZ1A, BAZ2B, BCAS2, BCAT1, BCL2A1, BCL2L1, BCL3, BHLHE40, BHLHE41, BID, BIN1, BIRC3, BLOC1S1, BLOC1S6, BMP2K, BNIP3L, BOD1L1, BRD2, BRI3, BTG1, BTG2, BTG3, C1QA, C1QB, C1QC, C1orf162, C1orf54, C2, C3, C3AR1, C5AR1, C6orf62, CA2, CACYBP, CALHM6, CALM3, CALR, CAPG, CARD16, CAVIN2, CBX6, CCDC107, CCDC50, CCDC88A, CCL13, CCL18, CCL2, CCL20, CCL22, CCL3, CCL3L1, CCL4, CCL4L2, CCL5, CCL8, CCND1, CCNL1, CCR7, CCRL2, CD14, CD209, CD300A, CD36, CD4, CD40, CD44, CD48, CD52, CD55, CD59, CD63, CD68, CD69, CD72, CD74, CD81, CD83, CD84, CD9, CDC42EP2, CDC42EP3, CDK6, CDKN1A, CDKN1B, CDKN1C, CDV3, CEBPA, CEBPD, CEP170, CFD, CFLAR, CFP, CH25H, CHD1, CHD4, CHMP1B, CHST7, CIITA, CITED2, CKLF, CKS2, CLEC10A, CLEC2B, CLEC4G, CLEC5A, CLEC7A, CLEC9A, CNN2, COLEC12, COPS9, CORO1A, COTL1, COXFA4L3, CPM, CPNE3, CPVL, CREB5, CREBRF, CREM, CRIP1, CRTAP, CRYBG1, CSF1R, CSRNP1, CST3, CST7, CSTA, CSTB, CTNNB1, CTSB, CTSC, CTSD, CTSL, CTSS, CTSZ, CX3CR1, CXCL1, CXCL10, CXCL12, CXCL16, CXCL2, CXCL3, CXCL8, CXCR4, CYB5D1, CYCS, CYP1B1, CYRIA, CYTIP, DAB2, DBNL, DDIT3, DDIT4, DDX17, DDX21, DDX3X, DDX3Y, DDX5, DNAJA1, DNAJA4, DNAJB1, DNAJB4, DNAJB6, DNAJB9, DNASE1L3, DNASE2, DNTTIP2, DOK2, DRAM1, DSE, DST, DUSP1, DUSP2, DUSP4, DUSP5, DUSP6, DYNC1H1, EBI3, EDEM1, EEF1A1, EEF1G, EGR1, EGR2, EGR3, EHD1, EIF1B, EIF2AK3, EIF4A3, EIF4E, ELL2, ELOB, ELOC, EMB, EMILIN2, EMP1, EMP2, EMP3, ENO1, ENPP2, EPB41L2, EPB41L3, EPHX1, EPS15, EPS8, EPSTI1, EREG, ERN1, ERO1B, ETV3, ETV5, ETV6, EZR, F13A1, FABP5, FAM107B, FAM133B, FAM177A1, FAS, FCER1A, FCGBP, FCGR1A, FCGR2A, FCGR2B, FCGR3A, FCHO2, FDX1, FGD4, FGL2, FGR, FILIP1L, FKBP4, FKBP5, FLNA, FLT1, FMN1, FNDC3B, FNIP2, FOLR2, FOS, FOSB, FOSL1, FOSL2, FOXO3, FPR1, FPR3, FRMD4A, FSCN1, FTH1, FTL, FUCA1, FYB1, G0S2, GAA, GABARAP, GABARAPL1, GADD45A, GADD45B, GADD45G, GAPDH, GAS6, GASK1B, GATM, GBP1, GBP2, GCC2, GCH1, GEM, GK, GLA, GLIPR1, GLIPR2, GLRX, GLUL, GNA13, GNAI2, GNAS, GNS, GOLGA4, GOLGB1, GOLIM4, GPNMB, GPR132, GPR137B, GPR155, GPR157, GPR183, GPR34, GPR65, GPR84, GPRIN3, GPX1, GPX3, GRAMD1A, GRB2, GRINA, GRK2, GSAP, GSN, GSTO1, GYPC, H1-0, H1-10, H2AC25, H2AX, H2AZ1, H4C3, HAMP, HAS1, HAVCR2, HBEGF, HCAR2, HCST, HERPUD1, HES1, HES4, HEXIM1, HIF1A, HLA-A, HLA-B, HLA-DPA1, HLA-DPB1, HLA-DQA1, HLA-DQA2, HLA-DQB1, HLA-DRA, HLA-DRB1, HLA-DRB5, HLA-E, HMGB2, HMGN2, HMOX1, HNRNPU, HOMER3, HPGDS, HS3ST1, HSP90AA1, HSP90AB1, HSPA1A, HSPA1B, HSPA5, HSPA6, HSPA8, HSPB1, HSPD1, HSPE1, HSPH1, HTRA1, ICAM1, ID2, ID3, IDH2, IER2, IER3, IER5, IER5L, IFI27, IFI30, IFI44, IFI44L, IFIH1, IFIT2, IFIT3, IFITM1, IFITM2, IFITM3, IFNGR1, IFNGR2, IFRD1, IGF1, IGFBP4, IGFBP7, IGSF6, IL10, IL10RA, IL18, IL1A, IL1B, IL1R1, IL1R2, IL1RN, IL23A, IL2RA, IL6, IL7R, INSIG1, INTS6, IQGAP1, IQGAP2, IRAK2, IRF1, IRF2BP2, IRF7, IRF8, IRS2, ISG15, ISG20, ITGA4, ITGAX, ITPR2, IVNS1ABP, JAML, JCHAIN, JDP2, JMJD1C, JPT1, JUN, JUNB, JUND, KCTD12, KDM6B, KIF1B, KLF10, KLF2, KLF4, KLF6, KLHL21, KMO, KYNU, LAIR1, LAMP3, LAP3, LAPTM5, LCP2, LDHA, LGALS1, LGALS2, LGALS3, LGALS3BP, LGMN, LILRB4, LIMD2, LIMS1, LIPA, LITAF, LMNA, LMO2, LMO4, LPAR6, LPXN, LRP1, LRRC25, LRRFIP1, LSP1, LTC4S, LY6E, LYN, LYVE1, LYZ, MACF1, MAF, MAFB, MAFF, MAMDC2, MAN1A1, MAN2B1, MANF, MAP2K3, MAP3K2, MAP3K8, MARCKS, MARCKSL1, MARCO, MAT2A, MBNL1, MCTP1, MDM2, MEF2A, MEF2C, MERTK, METRNL, METTL21A, MFSD2A, MGAT1, MGAT4A, MGLL, MGP, MID1IP1, MIDN, MIF, MIMS1, MMP14, MMP19, MMP9, MNDA, MPC2, MPEG1, MRC1, MRPL18, MRPL41, MRPS24, MRPS6, MS4A4A, MS4A6A, MS4A7, MSR1, MT-ATP6, MT-ATP8, MT-CO1, MT-CO2, MT-CO3, MT-CYB, MT-ND1, MT-ND2, MT-ND3, MT-ND4, MT-ND4L, MT-ND5, MT-ND6, MT1X, MT2A, MTSS1, MX1, MXD1, MYADM, MYC, MYCBP2, MYLIP, MYO1E, N4BP2L1, NAAA, NABP1, NAF1, NAIP, NAMPT, NBEAL1, NBN, NCF1, NCKAP1L, NCKAP5, NCOA4, NDUFB8, NDUFC2, NECTIN2, NEU1, NFE2L2, NFKB1, NFKB2, NFKBIA, NFKBID, NFKBIE, NFKBIZ, NINJ1, NLRP3, NME2, NOP53, NOPCHAP1, NPL, NR4A1, NR4A2, NR4A3, NRIP1, NRP1, NRP2, NRROS, NUB1, NUDT4, NUFIP2, NUPR1, OASL, OGFRL1, OGT, OLFML2B, OLR1, OPN3, OSER1, OSM, OTOA, OTUD1, OTULINL, P2RY13, PABPC1, PAG1, PAPSS2, PARP14, PDCL3, PDE4B, PDE4DIP, PDGFB, PDIA4, PDIA6, PDK4, PDXK, PEA15, PELI1, PFKFB3, PFN1, PHACTR1, PHLDA1, PHLDA2, PHPT1, PIK3R1, PIM1, PIM3, PKIB, PKM, PLAAT4, PLAC8, PLAU, PLAUR, PLBD1, PLCG2, PLD3, PLD4, PLEC, PLEK, PLEKHF2, PLEKHO1, PLEKHO2, PLIN2, PLK2, PLP2, PLTP, PLXDC2, PLXNB2, PMAIP1, PMP22, PNISR, PNP, PNPLA8, PNRC1, POLR1F, POLR1H, POLR2A, POU2F2, PPA1, PPDPF, PPIA, PPIF, PPP1R10, PPP1R14B, PPP1R15A, PPP4R3A, PRDM1, PRDX1, PRELID1, PRMT9, PRNP, PRRC2C, PSAP, PSMA6, PSMB10, PSMB9, PSMC4, PSME2, PSTPIP2, PTAFR, PTBP3, PTGER4, PTGS2, PTPN1, PTPN6, PTPRE, PTTG1, PTX3, PXDC1, QKI, RAB20, RAB32, RAB9A, RACK1, RALA, RANBP2, RAP2B, RASGEF1B, RASGRP3, RASSF3, RBBP6, RBBP8, RBKS, RCAN1, RDX, REL, REV3L, REX1BD, RGCC, RGL1, RGS1, RGS18, RGS19, RGS2, RHOB, RHOC, RHOF, RHOH, RILPL2, RIPK2, RNASE1, RNASE2, RNASEK, RNF144B, RNF213, ROCK1, RP2, RPL13A, RPL17, RPL27A, RPL31, RPL41, RPL7, RPLP0, RPS10, RPS17, RPS20, RPS27L, RPS29, RPS4Y1, RSRP1, RTRAF, RUNX1, S100A10, S100A11, S100A12, S100A4, S100A6, S100A8, S100A9, S100B, SAMHD1, SAMSN1, SAP18, SAP30, SAT1, SATB1, SAV1, SCAF11, SCN1B, SDC2, SDC3, SDC4, SDF2L1, SDS, SDSL, SELENOF, SELENOH, SELENOK, SELENOP, SELENOS, SELENOT, SELENOW, SELL, SEM1, SERINC5, SERPINA1, SERPINB1, SERPINB9, SERPINF1, SERPING1, SERTAD1, SESN1, SESN3, SFPQ, SGK1, SH2B3, SH3BGRL3, SIAH2, SIGLEC1, SKIL, SLA, SLAMF8, SLC15A3, SLC16A10, SLC16A3, SLC1A3, SLC1A5, SLC20A1, SLC25A19, SLC25A37, SLC2A3, SLC38A1, SLC38A2, SLC40A1, SLC4A7, SLC7A5, SLCO2B1, SMAP2, SMCO4, SMIM26, SMIM3, SNN, SNX10, SNX3, SNX9, SOCS1, SOCS3, SOD2, SORL1, SOX4, SPAG9, SPHK1, SPRED1, SQSTM1, SRGAP1, SRGN, ST3GAL1, ST3GAL6, ST6GAL1, ST8SIA4, STAB1, STAT1, STK4, STMN1, STX11, STX4, SYAP1, SYK, SYNE1, SYTL3, TAF10, TAGAP, TAGLN, TAMALIN, TAP1, TASL, TBC1D14, TCF4, TCHH, TCOF1, TENT5A, TES, TET2, TFRC, TGFBR1, TGFBR2, TGIF1, TGOLN2, THAP2, THBD, THBS1, TIMP1, TIMP2, TIPARP, TLE5, TLR2, TLR4, TMEM123, TMEM176A, TMEM176B, TMEM70, TMSB10, TMSB4X, TNF, TNFAIP2, TNFAIP3, TNFAIP8, TNFRSF1A, TNFSF10, TNFSF13, TNFSF13B, TNFSF15, TNFSF9, TNIP1, TOB1, TOR3A, TPM4, TPRA1, TPT1, TRA2B, TRAF1, TREM2, TRIB1, TRIM38, TRIM69, TRIM8, TRIP10, TRIR, TSC22D1, TSC22D2, TSC22D3, TUBA1A, TUBA1B, TUBA1C, TUBB, TUBB4B, TXN, TXNIP, TYMP, UAP1, UBE2D1, UBE2S, UCP2, UGCG, UPP1, USP36, USP53, VAMP5, VCAN, VEGFA, VIM, VMO1, VMP1, VPS13C, VPS37B, VSIG4, VSIR, WARS1, WASHC4, WDFY4, WSB1, WTAP, WWP1, XBP1, YBX3, YME1L1, YPEL5, YWHAH, ZBTB10, ZC3H12A, ZC3HAV1, ZEB2, ZFAND2A, ZFAND5, ZFHX3, ZFP36, ZFP36L1, ZFP36L2, ZFYVE16, ZNF267, ZNF331, ZNF503, ZNF703
Column: Table5.xlsx-SingleCellHuman_Mq_Full_DEG_fil-Unnamed_7

Paper: PMC12213720
